Gene lists read by software from the paper's tables and supplementary files (Rummagene). Names were converted to human gene symbols, whatever the organism studied; row order is not kept.

Genes (29): MMP13, MMP28, MMP17, SYN2, MMP11, MMP8, MMP23B, TIMP2, MMP20, TIMP1, MMP3, SYN3, MMP9, MMP15, MMP16, MMP14, MMP12, SYN1, MMP19, MMP27, MMP10, MMP2, MMP26, MMP1, MMP25, MMP24, MMP7, TIMP4, MMP21
Column: oncotarget-11-905-s002.xlsx-Supplementary_Table_3-Unnamed_1

Paper: PMC7075467
